Paper: PMC12580210
Source: Rummagene, which extracts columns of genes from supplementary tables. Genes are given as human symbols even where the study used another organism, and not in the table's order.

Column: Table2.xlsx-Sheet1-Unnamed_12
Genes (34): IL2RG NCKAP1L FLG ATP7A ELANE IKZF1 PTEN NBAS COL4A4 PEPD MASP2 NOD2 ATM TCIRG1 STAT3 ADA ITGB2 CYBB RAB27A RFXANK PIK3CD NCF1 DOCK8 KMT2D WAS COL4A3 DCLRE1C BTK PTPN11 ATP6V1B1 G6PC3 WDR37 CLCN7 CD27
